Gene lists read by software from the paper's tables and supplementary files (Rummagene). Names were converted to human gene symbols, whatever the organism studied; row order is not kept.

Genes (21): ARL6IP4, CRYBA2, DBN1, HCK, IRS1, LMX1A, METTL27, OTUD7B, PARD6A, PELI3, PIK3R3, PLEKHS1, PPARA, RB1, SH2D2A, SOCS4, SPSB2, TMEM128, TSPAN2, VCP, WDFY3
Column: msb0011-0794-sd6.xlsx-S9_Co-IP_SH2_mutant-Symbol_Firefly
Caption: et al, 2013. The full co-IP data are reported in Supplementary Tables S8 and **S9**

Genes (79): APBB3, APPL1, APPL2, ARFGAP1, ARL6IP4, ASB3, ASB9, AUNIP, BCAR3, BECN1, C22orf39, C8orf33, C9orf43, CCM2, CRK, DAPP1, DCAF12L1, DOK3, DOK4, ELK1, FRS3, FYN, GRB2, HSH2D, LASP1, LGALS9C, LIX1, LMX1A, LNX1, LRRFIP1, MAPK8IP2, METTL27, MYOZ1, NUMB, OLIG1, OTUD7B, PACRGL, PARD6A, PDPK1, PELI3, PGRMC1, PIK3R1, PIK3R2, PIK3R3, PLCG2, PLEKHB1, PLEKHS1, PPARA, PPP1R21, PSMD3, PTK2, PTPN6, RABGAP1L, RAD54B, RALBP1, RB1, RBP7, RCAN3, RTCB, SCOC, SEMA4D, SH2D1B, SH2D2A, SOCS4, SPSB2, SRC, STAT4, STAT5A, TENT5A, TENT5B, TMEM128, TSPAN2, TWIST2, VCP, VSTM2L, WDFY3, WDR20, ZHX3, ZNF281
Column: msb0011-0794-sd5.xlsx-S8_Co-IP-Symbol_Firefly
Caption: a factor of at least two and at least two standard deviations (Fig3A and **Supplementary Table S8**)

Genes (59): ANGPT1, APBB3, APPL1, APPL2, CBL, CBLB, CCM2, CRK, CRYBA2, CSK, DAPP1, DBN1, DOK4, DOK5, ELK1, EPS8, FRS3, GRB10, GRB2, GRB7, HCK, HSPA1A, IRS1, ITGB1BP1, JAK3, LASP1, LDHAL6B, MAPK8IP2, MAPRE3, MATK, MECOM, NUMB, OLIG1, PALS1, PDPK1, PIK3R1, PIK3R2, PIK3R3, PINK1, PLAGL2, PLCG2, PPARA, PPP1R12B, PTK2, PTPN6, RABGAP1L, RB1, RBP7, SH2D2A, SRC, STAT2, STAT4, STAT5A, SYK, TSC1, UBD, VASP, VCP, YES1
Column: msb0011-0794-sd5.xlsx-S8_Co-IP-Symbol_ProteinA
Caption: a factor of at least two and at least two standard deviations (Fig3A and **Supplementary Table S8**)

Genes (9): ABL2, BMX, FES, FRK, FYN, JAK2, PTK2, SYK, TNK1
Column: msb0011-0794-sd1.pdf-22-Kinase

Genes (39): ABL2, AKT1, APBB3, APPL1, BMX, BTK, CBL, CBLB, CRK, CRKL, CSK, DOK1, EPS8, FER, FGF12, FGF13, FYN, GRB10, GRB2, GRB7, HCK, IRS1, JAK3, KRIT1, LCK, LYN, NUMB, PIK3CA, PIK3R1, PIK3R2, PLCG2, PTK2, PTPN11, PTPN6, SH3BP2, SRC, STAT1, STAT3, TNK2
Column: msb0011-0794-sd4.xlsx-S7_Literature_pY-PPI-Symbol1
Caption: interactions in the pY-reader–pY-reader search space, 15 of which overlapped with our data set (**Supplementary Table S7**)

Genes (50): APPL1, APPL2, BAIAP2, CBL, CBLB, CBLC, CCM2, CRK, CRKL, CSK, DAPP1, DOK1, DOK2, DOK4, FRS2, FRS3, FYN, GRB10, GRB2, HCK, HSH2D, IRS1, ITGB1BP1, JAK3, LNX2, LYN, MAPK8IP2, PIK3R1, PIK3R2, PIK3R3, PLCG2, PTK2, PTPN11, PTPN6, RIN1, RIN3, SH2B1, SH2D1A, SH2D2A, SH2D4A, SH3BP2, SOCS1, SOCS3, SOCS6, SRC, STAT1, STAT3, STAT5A, SYK, YES1
Column: msb0011-0794-sd4.xlsx-S7_Literature_pY-PPI-Symbol2
Caption: interactions in the pY-reader–pY-reader search space, 15 of which overlapped with our data set (**Supplementary Table S7**)

Genes (105): ABL2, ACAP1, ANGPT1, APPL1, APPL2, ARAP3, ATF3, BTK, CA8, CAPN10, CBL, CBLB, CCM2, CLNK, CNMD, COQ9, CRK, CRKL, CRYBA2, CSK, CYB561D2, DAPP1, DBN1, DOK1, DOK2, DOK3, DOK4, DOK5, DTNA, E2F2, E2F6, ELK1, EPS8, EPYC, FER, FYB1, GRB10, GRB14, GRB2, GRB7, GSTCD, HCK, HSH2D, HSPA1A, HSPD1, ID1, IRS1, ITGB1BP1, JAK3, LASP1, LCK, LDHAL6B, MAPK8IP2, MAPRE3, MATK, MECOM, MPZL1, NCK1, NME4, NUMB, P4HA2, PALS1, PDPK1, PIK3R1, PIK3R2, PIK3R3, PINK1, PLCG2, PPARA, PPARD, PPP1R7, PSG11, PTK2, PTK7, PTPN11, PTPN6, RABGAP1L, RASA1, RB1, RBP7, RPAIN, SFMBT1, SH2B1, SH2D1A, SH2D2A, SH3BP2, SOCS3, SOCS4, SOCS6, SPTB, SRC, STAT2, STAT3, STAT4, STAT5A, SYK, TNFAIP1, TNK2, TRIT1, TSC1, UBD, VASP, VCP, YES1, ZNHIT1
Column: msb0011-0794-sd2.xlsx-S3_pY-PPIs-Symbol1
Caption: The PPI data are reported in **Supplementary Tables S3**

Genes (163): ACAP1, ANKS1A, APBB3, APPL1, APPL2, AREL1, ARFGAP1, ARHGAP10, ARL6IP4, ASB3, AUNIP, BAIAP2, BATF3, BCAR3, BECN1, BEX5, BRWD1, C22orf39, C8orf33, C9orf43, CBLC, CCDC14, CCDC87, CCM2, CHTF18, CLNK, CNDP2, CRBN, CRK, CRKL, CSAD, DAPP1, DCAF12L1, DOK1, DOK2, DOK3, DOK4, DOK7, ELK1, EPS8, EPYC, EYA3, FAM117B, FAM217A, FRS3, FSTL1, FYN, GABPB2, GAREM1, GLIS3, GRB2, GSTCD, HESX1, HSH2D, INO80E, IQUB, KCTD13, KCTD4, KLF15, KLHL20, KMT2C, KRTAP10-7, LASP1, LCP2, LDHAL6B, LGALS9C, LHX8, LIX1, LMX1A, LNX1, LRRFIP1, MAGEC3, MAPK8IP2, MAPKAPK2, METTL27, MLST8, MPG, MPZL1, MYLIP, MYOZ1, MYOZ2, NCK1, NCK2, NGEF, NUFIP2, NUMB, OLIG1, OTUD7B, PACRGL, PAFAH1B2, PAQR7, PARD6A, PCDHB5, PDPK1, PELI3, PELO, PGRMC1, PHC2, PIK3R1, PIK3R2, PIK3R3, PLB1, PLCG2, PLEKHB1, PLEKHS1, PLPP6, PPARA, PPP1R21, PRKACA, PRRG2, PTK2, PTPN6, PTTG1, RAB2B, RABGAP1, RABGAP1L, RAD54B, RB1, RBP7, RCAN3, RTCB, SCOC, SEMA4D, SH2D1A, SH2D1B, SH2D2A, SHD, SHE, SOCS1, SOCS4, SOCS6, SPSB2, STAT1, STAT3, STAT4, STAT5A, STK26, TASOR2, TCAP, TENT5A, TENT5B, TM4SF19, TMEM128, TMEM168, TNS4, TP53, TRDN, TSPAN2, TWIST1, TWIST2, UQCC2, USP2, VAC14, VCP, VPS39, VSTM2L, WDFY3, WDR20, ZHX3, ZNF281, ZNF829, ZNHIT1, ZSCAN1
Column: msb0011-0794-sd2.xlsx-S3_pY-PPIs-Symbol2
Caption: The PPI data are reported in **Supplementary Tables S3**

Genes (139): AHDC1, AKT1, ANAPC10, ANKRD50, ANKS1A, AP1S2, APBB3, APPL1, APPL2, ASB3, ATF3, BECN1, BMX, BTK, CBL, CBLB, CDCA4, CENPB, CHN2, CKM, CNMD, CRBN, CRK, CRKL, CRLF3, CRP, CSRP3, CYP2C8, CYP46A1, DAPP1, DDX5, DOK4, DOK5, EFHC1, EPS8, EPS8L2, ESD, EZH2, FABP7, FANCG, FER, FGF12, FGF13, FOXO1, FRS3, FYN, GALNT3, GATA1, GRAP2, GRB14, GRB2, GSTCD, HCK, HLA-C, HSH2D, HSPA1A, HSPD1, HUWE1, ID2, IRS1, ISL1, KCTD17, KRIT1, LASP1, LCK, LEFTY2, LYN, MAPK8IP2, MAPRE3, MNDA, MRE11, MRPS22, MT2A, NMU, NOS1AP, NUMB, OBSL1, OLIG1, P4HA2, PACSIN3, PAFAH1B2, PER1, PIK3CA, PIK3CB, PIK3R2, PIK3R3, PLAGL2, PLCG2, PNP, POLR3F, PPP1R12B, PSMD9, PTK2, RABGAP1L, RAI2, RANBP3, RASSF1, RB1, RBM4, RIN1, RIN3, RPS6, RYBP, SDCCAG8, SH2B3, SH2D1A, SH2D2A, SH2D4A, SHD, SLPI, SMARCD1, SOCS3, SOCS6, SPINK2, SPRY2, SRP19, STAT3, STK36, SUV39H1, SYMPK, TARBP2, TENT5A, TERF2, TGM1, TNK2, TNNC2, TNS1, TNS2, TNS4, TP53, TSC1, TXK, WDFY3, WWOX, YPEL3, ZBTB24, ZNF639, ZNF655, ZNF71
Column: msb0011-0794-sd3.xlsx-S4_npY-PPIs-Symbol1
Caption: The PPI data are reported in Supplementary Tables S3 and **S4**

Genes (176): ADCK5, AKNAD1, ANKS1A, ANKS1B, ANKZF1, ANLN, APPL1, APPL2, ARHGAP10, ARID5A, ARL6IP4, ASB3, ASB8, ASB9, ASCL4, AUNIP, BAIAP2, BATF3, BECN1, BRK1, C1QTNF3, C4orf17, C6orf141, CAMK1, CBL, CCDC33, CCDC74A, CCM2, CEP19, CHTF18, CLNK, CNDP2, CORO6, COX6B2, CRBN, CRK, CRKL, CTNNBL1, DAPP1, DCAF11, DCAF8, DDIT4L, DOK3, DOK4, DOK5, DOK7, DUSP18, EPB41L4A, EPS8L2, ESD, FAM114A1, FER, FGF21, FRS2, FRS3, FYN, GABPB2, GAREM1, GBA3, GRAP2, GRB2, HABP4, HCK, HROB, HSH2D, IFT140, ING4, INO80E, ISL1, ITGB1BP1, KCTD17, KCTD4, KLF15, KRTAP23-1, KRTAP3-1, KRTCAP2, LDHAL6B, LETMD1, LHX8, LIX1, LNX2, LSM8, MAPK8IP2, METTL27, MGARP, MNDA, MPEG1, MRPS22, MSRB3, MTF2, MYBPHL, MYH7B, MZF1, NAA16, NACAD, NGEF, NHLRC2, NHP2, NKAP, NOS1AP, NT5C, NUMB, NXT2, OLIG1, OSBPL6, PACRGL, PELI1, PIK3R1, PIK3R3, PINK1, PLB1, PLCG2, POLR1H, PPP1R7, PRKCA, PRRC2B, PSMC1, PSMD3, PTK2, PTTG1, RAD54B, RALBP1, RANBP3, RB1, RBP7, RCAN3, RIN3, RSPH14, RTL10, RTL8B, RYBP, SCAPER, SCLT1, SEPTIN6, SERPINA5, SETD9, SH2B1, SH2D1B, SH2D2A, SH2D3A, SHD, SHFL, SLC39A13, SMARCD1, SOCS4, SOCS6, SPATA12, SPRY4, SPSB3, SRC, STAT3, STRN4, TDG, TENT5A, TM4SF19, TNS2, TP53, TP53RK, TRIT1, TSSK3, TUBA1C, TWIST2, TWSG1, USP46, WDFY3, WDR83, WIZ, WRNIP1, YWHAQ, ZKSCAN7, ZMAT1, ZNF451, ZNF557, ZNF586, ZNF655, ZNF670
Column: msb0011-0794-sd3.xlsx-S4_npY-PPIs-Symbol2
Caption: The PPI data are reported in Supplementary Tables S3 and **S4**

Paper: PMC4380928
